Source: Rummagene, which extracts columns of genes from supplementary tables. Genes are given as human symbols even where the study used another organism, and not in the table's order.

Genes (44): GNAI3, SEMA5A, PAK3, UNC5C, EPHA8, PAK5, DCC, MRAS, SRGAP1, NFATC2, SRGAP3, UNC5D, CXCR4, KRAS, EPHB2, SEMA4D, CDC42, EPHA4, PAK6, ABL1, SLIT2, SEMA3A, PAK1, PPP3CA, DPYSL2, RRAS2, ABLIM2, PLXNC1, SEMA3E, PAK4, UNC5A, NFATC4, ROBO1, ROCK2, EFNA5, RAC2, PLXNA2, ROBO2, EPHB1, FYN, SLIT3, NTNG1, SEMA3D, GSK3B
Column: pgen.0030098.st006.xls-meso01-Unnamed_0
Caption: genes in the substantia nigra, 34 in the putamen, and 35 in the caudate. **Table S6**  Detailed Gene Expression Data for Each of the Three Nigrostriatal Regions ConsideredFor the 45 axon-guidance pathway genes represented by SNPs in the three predictive genetic models (as defined by our primary whole-genome association dataset [11]), provided are detailed gene expression data for each of the three nigrostriatal regions considered, including probe set type, t-test p value, fold expression difference in cases and controls, and percent of cases and controls with expression present for the probe set. The CEL file data for the substantia nigra from the original gene expression profiling study [19] can now be downloaded from the Gene Expression Omnibus website (http://www.ncbi.nlm.nih.gov/geo/query/acc.cgi?acc=GSE7621).(47 KB XLS)  Click here for additional data file

Genes (100): NFATC4, ARHGEF12, PLXNB1, MAPK1, RRAS2, NFATC3, LIMK2, RAC2, EPHA5, SRGAP2, SEMA5A, SEMA4B, ABLIM1, CDC42, SEMA3D, DPYSL2, SEMA5B, PAK3, NFATC1, PPP3CB, PLXNA2, SEMA6C, EFNA5, PAK2, SEMA6A, ITGB1, FYN, PPP3R1, RASA1, SEMA3A, EPHA4, MET, UNC5D, SRGAP1, RHOA, RHOD, SEMA4F, NFATC2, EPHB2, DPYSL5, PLXNC1, GSK3B, UNC5B, GNAI1, ROBO1, PTK2, SEMA3E, EPHA7, CXCL12, GNAI2, EPHB1, KRAS, ROBO3, CXCR4, EPHB6, SEMA7A, MRAS, EPHA3, NTNG1, PPP3CA, PAK5, PPP3CC, NCK1, SEMA3F, DCC, PAK6, PAK4, ROBO2, ABLIM2, NCK2, LIMK1, ABL1, EFNB2, NFAT5, ABLIM3, RND1, NGEF, NTN1, LRRC4C, SLIT2, RAC1, SEMA4A, UNC5C, EPHA8, SEMA6B, SEMA6D, NTN4, EPHA2, SEMA4D, ROCK1, NRP1, PAK1, PLXNA3, SEMA3C, RGS3, ROCK2, GNAI3, SLIT1, EFNB1, SLIT3
Column: pgen.0030098.st001.xls-Table_S1_Lesnick_csv-Gene_Name
Caption: our SNP dataset included 1,460 SNPs within 117 of those genes, as detailed in **Table S1**  Detailed SNP Identifier Information and Additional Results for Three OutcomesFor each of the 1,460 axon-guidance pathway SNPs included in our primary whole-genome association dataset [11], provided are detailed SNP identifier information and additional results for three outcomes: PD susceptibility, survival free of PD, and predicted age at onset of PD. The individual level data for the original whole-genome association study [11] can be downloaded from the NCBI website (http://www.ncbi.nlm.nih.gov/projects/gap/cgi-bin/study.cgi?id=phs000048, anticipated availability within two months of publication).(3.7 MB XLS)  Click here for additional data file

Genes (44): EFNA5, ROCK2, NFATC4, SLIT3, ROBO2, DPYSL2, SEMA5A, PAK4, DCC, RAC2, EPHB1, EPHA4, ABL1, ROBO1, RRAS2, ABLIM2, UNC5D, PAK3, SEMA4D, FYN, UNC5C, SEMA3A, MRAS, CDC42, GSK3B, NTNG1, GNAI3, PPP3CA, SLIT2, SEMA3E, SRGAP1, PLXNC1, PLXNA2, SRGAP3, SEMA6C, NFATC2, EPHA8, PAK6, KRAS, PAK5, UNC5A, EPHB2, PAK1, SEMA3D
Column: pgen.0030098.st002.xls-Fung_et_al-Gene_Name
Caption: those SNPs, 127 (10.6%) were individually associated with susceptibility to PD, as detailed in **Table S2**  Detailed SNP Identifier Information for the 45 Axon-Guidance Pathway GenesFor the secondary whole-genome association dataset [18], provided are detailed SNP identifier information for the 45 axon-guidance pathway genes highlighted by the primary study and additional results for three outcomes: PD susceptibility, survival free of PD, and predicted age at onset of PD.(1.6 MB XLS)  Click here for additional data file

Paper: PMC1904362
